Gene lists read by software from the paper's tables and supplementary files (Rummagene). Names were converted to human gene symbols, whatever the organism studied; row order is not kept.

Genes (5): SLC7A11, TFRC, GAPDH, ALOX15, GPX4
Column: 10-1055-s-0044-1789199-s2400056.pdf-1-Primer

Paper: PMC11329318
